Paper: PMC12811955
Gene lists read by software from the paper's tables and supplementary files (Rummagene). Names were converted to human gene symbols, whatever the organism studied; row order is not kept.

Column: v1.xml-TABLE_I-Gene_name
Genes (6): IL15 IL10RB IL1A IL13RA2 S100A11 IL6R
